Paper: PMC6029662
Gene lists read by software from the paper's tables and supplementary files (Rummagene). Names were converted to human gene symbols, whatever the organism studied; row order is not kept.

Column: v1.xml-Extended_Data_Table_1-Unnamed_0
Genes (31): STAMBPL1, USP16, USP8, USP6, BAP1, UCHL1, USP35, USP28, USP20, USP45, USP7, USP15, OTUB1, JOSD2, UCHL3, USP4, USP25, USP30, JOSD1, USP21, USP36, OTUD3, OTUB2, USP19, UCHL5, CYLD, USP11, OTUD6B, USP2, OTUD6A, USP5
